Paper: PMC13597977
Gene lists read by software from the paper's tables and supplementary files (Rummagene). Names were converted to human gene symbols, whatever the organism studied; row order is not kept.

Column: 12105_2026_1969_MOESM1_ESM.docx-0-Staining
Genes (7): CD4, CD68, CD8A, KIT, PRAME, SOX10, TP53
